Paper: PMC5762664
Gene lists read by software from the paper's tables and supplementary files (Rummagene). Names were converted to human gene symbols, whatever the organism studied; row order is not kept.

Column: 41598_2017_18701_MOESM1_ESM.doc-1-Gene_name
Caption: changed metabolites were identified in positive and negative ion modes after 8u treated (Table **S1**)  Supporting information
Genes (61): ACTA1 ACTA2 ACTB ACTC1 ACTG1 ACTG2 ALDOA ALDOC C8orf58 CALM1 CALM2 CALM3 CALR CAST EEF1B2 ENO1 ENO3 GAPDH H2AC11 H2AC12 H2AC14 H2AC18 H2AC20 H2AC25 H2AC4 H2AC6 H2AC7 H4C1 HSP90AA1 HSP90AB1 HSPA1A HSPA1L HSPA2 HSPA5 HSPA6 HSPA8 LDHA NME1 NME2 NUCLEOLIN P4HB PGK1 PKM PPIA PRDX1 RPLP2 SRSF2 SRSF3 SRSF7 TKT TUBA1A TUBA1B TUBA3C TUBA3E TUBA4A TUBB TXN VCP YWHAB YWHAE YWHAZ
